Paper: PMC8913656
Source: Rummagene, which extracts columns of genes from supplementary tables. Genes are given as human symbols even where the study used another organism, and not in the table's order.

Column: 41598_2022_Article_7087.nxml--Protein_name
Caption: Reverse docking based target identification of human protein targets of Tamarixetin (Fig. **1**)  Target genes of Tamarixetin in breast cancerAKT1ESR1AKT2FGFR1PDPK1ERBB4NQO2CYP19A1NQO1EGFREPHB4ESR2ABL1GSTP1HMOX1HSP90AA1IGF1IGF1RAPRTKDRKITMMP3MMP9NOS3RARARARBSOD2SRCVDRNOS2MIFPIM1RXRBCASP7ALDOA
Genes (35): ABL1 AKT1 AKT2 ALDOA APRT CASP7 CYP19A1 EGFR EPHB4 ERBB4 ESR1 ESR2 FGFR1 GSTP1 HMOX1 HSP90AA1 IGF1 IGF1R KDR KIT MIF MMP3 MMP9 NOS2 NOS3 NQO1 NQO2 PDPK1 PIM1 RARA RARB RXRB SOD2 SRC VDR
